Paper: PMC5025555 (part 21 of 25)
Source: Rummagene, which extracts columns of genes from supplementary tables. Genes are given as human symbols even where the study used another organism, and not in the table's order.

Column: 12864_2016_3077_MOESM2_ESM.xlsx-Sheet_S5-Unnamed_129
Genes (517): ABT1, ADAM8, ADNP, AEBP1, AFF1, AFF4, AHR, ALK, ALX1, ANKRD42, ANXA3, APBB2, APEX1, AR, ARID3B, ARID5B, ARX, ASPSCR1, ATF1, ATF3, ATF7IP, ATG7, BACH1, BACH2, BATF3, BAZ1B, BAZ2A, BCL10, BCL3, BCL6, BCLAF1, BCOR, BHLHE40, BHLHE41, BIRC2, BMAL1, BMPR1A, BNC1, BNC2, BTG2, CASZ1, CAVIN1, CBX5, CC2D1B, CCNA1, CCND3, CD19, CD36, CDCA4, CDK1, CDK5, CDK9, CDKN2A, CDYL, CEBPB, CEBPD, CERS2, CFLAR, CHD4, CITED2, CITED4, CLOCK, CLU, CNOT7, CREB1, CREB3, CREB3L1, CREB3L4, CREB5, CREBBP, CREM, CRTC3, CRY1, CSRNP1, CTDP1, CTNND1, CUX1, DACT2, DAP, DBP, DBX1, DDR2, DDX3X, DEAF1, DHX9, DIDO1, DLX2, DMRT1, DROSHA, DUSP26, DYNC2I1, DYRK2, E2F3, EBF2, EDA2R, EEF1A1, EGR1, EGR3, ELF2, ELF3, ELK3, ELK4, EMX2, ENC1, ENO1, EPAS1, ERCC4, ESRRA, ETHE1, ETS1, ETS2, ETV1, ETV3L, ETV6, EYA3, FBXW7, FER, FHL2, FLNA, FOS, FOSB, FOSL2, FOXC1, FOXD2, FOXE1, FOXJ1, FOXK2, FOXN2, FOXO3, FOXP1, FOXP2, FUBP1, FZD1, FZD2, GABPA, GABPB1, GATAD2A, GBX2, GLI3, GLIS2, GLIS3, GPBP1, GPX3, GREM1, GTF2A1, GTF2E2, GTF2I, GTF2IRD1, HCFC1, HDAC7, HDAC9, HES1, HES4, HEY1, HIF1A, HIPK1, HIVEP1, HIVEP2, HLF, HLX, HMGA2, HMGB1, HMGB2, HMOX1, HNF1A, HNF1B, HNF4G, HNRNPK, HOXA1, HOXA3, HOXA4, HOXA9, HOXB1, HOXB4, HOXC4, HOXC9, HOXD1, HOXD10, HOXD4, HOXD8, ID1, ID2, IKBKG, IL6, IRAK2, IRF1, IRF7, IRF8, IRX5, IVNS1ABP, IWS1, JAZF1, JUN, JUNB, JUND, JUP, KAT2B, KAT5, KAT6A, KCTD1, KDM3A, KIRREL1, KLF10, KLF11, KLF12, KLF14, KLF16, KLF5, KLF6, KLF7, KLF9, L3MBTL4, LBX2, LCOR, LDB1, LIF, LMO4, LZTR1, LZTS1, MACROH2A1, MAF, MAFF, MAFG, MAFK, MALT1, MAP3K13, MAPK10, MAPK8, MAX, MAZ, MECOM, MED13, MEF2C, MEF2D, MET, MGA, MID1, MITF, MLX, MMP14, MNT, MSRB2, MSX2, MTDH, MTF1, MXI1, MYC, MYNN, NAA16, NAB1, NANOGP8, NCOA6, NDP, NEUROD1, NEUROG2, NFE2L1, NFE2L3, NFIA, NFIB, NFIL3, NFKB1, NFKB2, NFKBID, NFKBIE, NFKBIZ, NFX1, NFYA, NFYC, NKX2-6, NLK, NOCT, NOD2, NPAS1, NPAS2, NPM1, NR1D1, NR1H4, NR2C1, NR2F1, NR2F2, NR3C1, NR4A2, NR4A3, NR5A1, NR5A2, NR6A1, ONECUT1, ORAI1, ORC6, OSR1, OTULIN, PARP1, PAX2, PAX3, PAX6, PBX1, PBX3, PCGF2, PDGFC, PEG3, PELI1, PER1, PER2, PFDN1, PFDN4, PHC2, PHF1, PHF20, PHTF2, PIDD1, PITX1, PKHD1, PKNOX1, PLPP3, PMF1, POLR1G, POLR2C, POU3F3, POU5F1, POU5F1B, POU6F1, PPARA, PPARD, PPARGC1A, PPP1R13L, PRCC, PRDM1, PRKAA1, PRKCA, PRKCE, PRKCI, PRKCQ, PRNP, PSMA6, PSMA7, PTCH1, PTEN, PTTG1IP, PURA, RAD23B, RARA, RB1CC1, RBFOX2, RBPJ, RCOR1, REL, RELN, RERE, RFX3, RFX8, RGCC, RHOXF2, RIPK1, RIPK2, RIPK4, RNF19A, RORC, RPS3, RPTOR, RREB1, RXRA, SALL1, SATB2, SCMH1, SCML2, SDCBP, SF1, SGK1, SHH, SIK1, SIM1, SIM2, SIN3A, SIX4, SIX5, SKOR1, SMAD2, SMAD3, SMAD4, SMAD7, SNAPC2, SNAPC3, SND1, SOX12, SOX15, SOX17, SOX5, SOX9, SP1, SP3, SPEN, SPOP, SPOPL, SRCAP, SREBF1, SRF, STAT1, STAT5A, STK4, SUB1, SUPT3H, TACC1, TAF10, TAF1B, TAF1C, TAF6L, TAX1BP1, TBK1, TBPL1, TBPL2, TBX15, TBX18, TBX2, TBX20, TCEA2, TCF25, TCF7L2, TEAD1, TEAD4, TFAM, TFAP2A, TFAP2C, TFB1M, TFCP2L1, TFDP2, TFEB, TGFBR3, TGIF1, TGIF2, THBS1, THRB, TLE1, TLE4, TLR9, TNFAIP3, TNFSF18, TRAF2, TRIB1, TRIB2, TRIM13, TRIM22, TRIM25, TRIM27, TRIM32, TRIM38, TRIM62, TRIM8, TRPS1, TSC22D1, TSC22D2, TSC22D3, TSHZ1, TULP4, TXN, UBC, UBE2I, UBE2V1, UFL1, VAV1, VDR, VEZF1, WNT5A, WWOX, WWP2, XPC, XPO1, XRCC5, YAF2, YAP1, YBX1, YEATS4, YWHAZ, ZBTB1, ZBTB16, ZBTB20, ZBTB35, ZBTB38, ZBTB4, ZC3H12A, ZEB1, ZEB2, ZFAT, ZFHX3, ZFP36L1, ZFP36L2, ZFPM1, ZHX1, ZHX2, ZHX3, ZKSCAN5, ZMYND8, ZNF18, ZNF19, ZNF217, ZNF219, ZNF225, ZNF274, ZNF292, ZNF345, ZNF397, ZNF436, ZNF438, ZNF444, ZNF496, ZNF521, ZNF622, ZNF628, ZNF668, ZNF696, ZNF75D, ZNF782, ZNF789, ZNF808, ZNF83, ZSCAN21, ZSCAN30, ZXDC

Column: 12864_2016_3077_MOESM2_ESM.xlsx-Sheet_S5-Unnamed_130
Genes (706): ABT1, ADAM8, ADNP, ADNP2, AFF1, AFF4, AHR, AKNA, AKT1, ALX1, ANKRD42, ANXA3, APBB2, APEX1, ARHGAP35, ARHGEF2, ARID3A, ARID3B, ARID5A, ARID5B, ARNT2, ASH1L, ASPSCR1, ATF1, ATF2, ATF3, ATF4, ATMIN, BACH1, BARHL1, BARX1, BATF3, BAZ1B, BAZ2A, BBX, BCL10, BCL11B, BCL3, BCL6, BCLAF1, BCOR, BHLHE40, BMAL1, BMPR1A, BNC1, BNC2, BPTF, BRD3, BRMS1, BTAF1, BTG2, CACTIN, CAMK1D, CAMK1G, CASZ1, CAVIN1, CBFB, CBL, CBX5, CC2D1B, CCND1, CCND2, CCND3, CD40, CDC5L, CDCA4, CDCA7, CDCA7L, CDH1, CDK5, CDK7, CDK9, CDKN2A, CDYL, CEBPB, CEBPD, CEP162, CERS2, CERS4, CERS5, CFLAR, CHD4, CIRSR, CITED2, CLOCK, CLU, CMIP, CNOT7, CNOT8, CREB1, CREB3, CREB3L1, CREB3L4, CREBBP, CREBRF, CREM, CRTC1, CRY1, CSRNP1, CTBP1, CTCF, CTDP1, CUX1, CYLD, DAB2IP, DAP, DBP, DBX1, DDX3X, DEAF1, DHX9, DIDO1, DLX2, DLX3, DMRTA1, DOT1L, DPF1, DROSHA, DUXA, DYNC2I1, DYRK2, E2F2, E2F3, E2F5, E2F8, EBF3, EDEM2, EEF1A1, EGLN1, EGR1, EGR3, ELF2, ELF3, ELF4, ELK3, ELK4, ELOA, ELOB, EMX1, EN1, EN2, ENC1, ENDOG, ENO1, ENY2, EOMES, EP300, EPAS1, ERCC4, ESR1, ESRRB, ETHE1, ETS2, ETV1, ETV2, ETV3, ETV4, ETV5, ETV6, EYA2, EZH2, FBXW7, FER, FLNA, FOS, FOSB, FOSL1, FOSL2, FOXA2, FOXC1, FOXD1, FOXD2, FOXD3, FOXE1, FOXF2, FOXJ2, FOXJ3, FOXK2, FOXL1, FOXL2, FOXN1, FOXN2, FOXO1, FOXO3, FOXO6, FOXP1, FOXP4, FOXQ1, FZD2, FZD6, GABPB1, GAS6, GATA3, GATAD2A, GFI1B, GLI1, GLI2, GLI3, GLIS2, GPBP1, GPBP1L1, GPX3, GRHL2, GRHL3, GSK3B, GTF2A1, GTF2H1, GTF2H5, GTF2IRD1, GTF3A, GTF3C1, GTF3C4, GTF3C6, HBP1, HCFC1, HDAC5, HDAC7, HDAC9, HES1, HES2, HES3, HES4, HES5, HES6, HEY1, HIC1, HIVEP1, HIVEP2, HLF, HLTF, HMG20A, HMGA1, HMGA2, HMGB1, HMGB2, HNRNPD, HOXA1, HOXA13, HOXA2, HOXA3, HOXB1, HOXB4, HOXB7, HOXC4, HOXC9, HOXD1, HOXD10, HR, HRAS, HSF1, HSF4, HTT, ICAM1, ID1, ID3, IKBKB, IL10, IL1B, IL5, IL6, IRAK2, IRAK3, IRF1, IRF2, IRF7, IRF9, IRX2, IRX3, IRX4, ISL1, ISL2, IVNS1ABP, IWS1, JAZF1, JMY, JUN, JUNB, JUND, JUP, KAT2B, KAT5, KAT6B, KCTD1, KCTD15, KDM3A, KDM5B, KIRREL1, KLF10, KLF11, KLF12, KLF13, KLF15, KLF16, KLF2, KLF4, KLF5, KLF6, KLF7, KLF9, L3MBTL1, LBX1, LBX2, LCOR, LDB1, LHX1, LHX2, LHX3, LHX4, LIF, LITAF, LMO4, LMX1B, LRP8, LZTS1, MACROH2A1, MAF, MAFB, MAFF, MAFG, MAFK, MALT1, MAMSTR, MAP3K13, MAPK10, MAPK11, MAPK7, MAPK8, MAPK9, MAVS, MAX, MAZ, MDFIC, MDM2, MED13, MED24, MED27, MEF2C, MEF2D, MEIS1, MEIS2, MET, METTL21A, MGA, MLX, MLXIPL, MMP14, MNT, MORF4L1, MORF4L2, MRPL36, MRTFA, MSL3, MSX2, MTA2, MTDH, MTPN, MXI1, MYBBP1A, MYBL2, MYC, MYNN, NAA15, NAB1, NACC2, NCOA6, NF1, NFAT5, NFATC1, NFATC2, NFE2L3, NFIA, NFIB, NFIC, NFIL3, NFIX, NFKB1, NFKB2, NFKBIA, NFKBID, NFKBIZ, NFX1, NFYA, NFYB, NKX2-3, NLK, NOC2L, NOCT, NOTCH1, NPAS2, NPM1, NR1D1, NR2C1, NR2F1, NR2F2, NR2F6, NR3C1, NR4A1, NR4A2, NR4A3, NR5A1, NR5A2, NR6A1, NRF1, NTHL1, NTRK1, ONECUT3, ORAI1, OSR1, OVOL1, PATZ1, PAX3, PAX5, PAX6, PBX3, PBX4, PCBD1, PCGF2, PDGFC, PDLIM1, PELP1, PER1, PER2, PFDN1, PHC2, PHF1, PHF20, PHF8, PHOX2A, PHTF2, PIAS1, PIM1, PITX1, PKNOX1, PLAGL2, PMF1, POGZ, POLR1G, POLR2H, POU2F3, POU5F1B, POU6F1, PPARA, PPARD, PPARGC1B, PRCC, PRDM1, PRDM5, PRKAA1, PRKCB, PRKCD, PRKCE, PRKCH, PRKCI, PRKCZ, PRKD2, PRMT2, PRNP, PRRX2, PSMA6, PSMA7, PTCH1, PTEN, PTHLH, PTTG1IP, PURA, PURB, RAD23B, RARA, RARG, RB1CC1, RBCK1, RBL1, RBL2, RBPJ, RCAN1, RCOR1, RCOR2, REL, RELB, RELT, RERE, REST, RFX1, RFX3, RFX8, RGCC, RIPK1, RIPK2, RIPK4, RORA, RPS6KA1, RPS6KA4, RREB1, RUNX3, RXRA, SALL4, SATB2, SCAND1, SCAND3, SCARF1, SCMH1, SCRT1, SETD6, SF1, SHH, SIAH1, SIGIRR, SIK1, SIM1, SIM2, SIN3A, SIRT1, SIX1, SIX2, SIX4, SIX5, SKOR1, SLC2A4RG, SMAD3, SMAD5, SMAD6, SMAD7, SNAI1, SNAI2, SNAI3, SND1, SOX10, SOX12, SOX13, SOX15, SOX2, SOX4, SOX9, SP100, SP3, SP5, SPEN, SPHK1, SRA1, SRCAP, SREBF1, SREBF2, SRF, STAT3, STK4, STRN3, SUB1, SUMO1, SUPT3H, SUPT4H1, TAB2, TAB3, TACC3, TADA2A, TADA2B, TAF12, TAF4, TAF6, TAF6L, TARDBP, TBK1, TBPL1, TBX1, TBX19, TBX2, TBX3, TCEA1, TCF20, TCF25, TCF3, TCF7, TCF7L1, TCF7L2, TCFL5, TEAD1, TEAD2, TEAD3, TEAD4, TEF, TFAP2A, TFAP2C, TFAP4, TFB1M, TFCP2L1, TFE3, TFEB, TGFB1, TGIF1, THBS1, TICAM1, TLE1, TLE4, TLR9, TLX3, TNFAIP3, TNFSF11, TNFSF18, TNIP2, TONSL, TP53BP1, TP73, TRAF1, TRAF2, TRAF3, TRAF5, TRERF1, TRIB1, TRIB2, TRIM14, TRIM25, TRIM26, TRIM27, TRIM31, TRIM32, TRIM34, TRIM38, TRIM52, TRIM62, TRIM8, TSC22D2, TSC22D3, TSC22D4, TSHZ2, TSHZ3, TULP4, TUT4, TWIST1, TWIST2, TXN, UBC, UBE2I, UBE2V1, UBR5, UBTF, UFL1, URI1, USF1, USF2, USP7, VAV1, VAX1, VDR, VEGFA, VEZF1, WDR11, WNT3A, WNT5A, WWOX, WWP2, WWTR1, XBP1, YAP1, YBX1, YEATS4, YWHAZ, YY1, ZBTB16, ZBTB20, ZBTB25, ZBTB35, ZBTB38, ZC3H12A, ZEB1, ZFAT, ZFHX3, ZFP36L1, ZFP36L2, ZFPM1, ZGPAT, ZHX1, ZHX2, ZHX3, ZKSCAN5, ZMYND8, ZNF12, ZNF133, ZNF148, ZNF2, ZNF217, ZNF219, ZNF225, ZNF267, ZNF274, ZNF281, ZNF292, ZNF33B, ZNF354A, ZNF367, ZNF398, ZNF423, ZNF438, ZNF496, ZNF518B, ZNF616, ZNF623, ZNF628, ZNF630, ZNF665, ZNF668, ZNF696, ZNF7, ZNF770, ZNF836, ZSCAN22, ZSCAN4, ZXDC

Column: 12864_2016_3077_MOESM2_ESM.xlsx-Sheet_S5-Unnamed_131
Genes (606): ABRA, ABT1, ADAM8, ADNP, ADNP2, AFF1, AFF4, AGTR2, AHR, AIM2, ALX1, APBB2, APEX1, ARHGEF2, ARID3B, ARID5A, ARID5B, ATF1, ATF2, ATF3, ATF4, ATF7IP, ATMIN, BACH1, BACH2, BARHL1, BATF3, BAZ2A, BBS10, BCL10, BCL11B, BCL3, BCL6, BCLAF1, BCOR, BHLHE40, BHLHE41, BIRC2, BMAL1, BMAL2, BMPR1A, BNC1, BPTF, BTG2, CAMK1D, CAMK1G, CAMTA2, CARD11, CASK, CASZ1, CAVIN1, CC2D1B, CCND2, CCND3, CD19, CD36, CDCA4, CDH1, CDYL, CEBPB, CEBPD, CERS2, CERS5, CERS6, CFLAR, CHD4, CITED2, CLU, CMIP, CNOT7, CNOT8, COMMD6, COMMD7, CREB1, CREB3, CREB3L1, CREB3L2, CREB3L4, CREB5, CREBBP, CREBRF, CREM, CRY1, CSF3, CSRNP1, CTDP1, CTNNB1, CTNNBIP1, CTNND1, CUX1, CYLD, DACH1, DAP, DBP, DBX1, DDX3X, DEAF1, DEDD2, DIDO1, DLX2, DLX4, DMBX1, DMRT2, DMRT3, DMRTA1, DOT1L, DR1, E2F3, EDA2R, EEF1A1, EEF1AKMT3, EGR1, EGR3, EHF, ELF1, ELF2, ELF3, ELF4, ELK3, ELK4, ELOA, ENO1, EP300, EPAS1, ERCC4, ERG, ESR1, ETS1, ETS2, ETV2, ETV3, ETV3L, ETV4, ETV6, EYA2, EYA3, FBXW7, FLNA, FOS, FOSB, FOSL2, FOXA2, FOXC1, FOXD2, FOXD3, FOXE1, FOXF2, FOXG1, FOXJ2, FOXJ3, FOXK2, FOXL1, FOXL2, FOXN2, FOXO3, FOXO6, FOXP1, FOXQ1, FZD6, GABPB1, GATA3, GATA6, GFI1, GLI1, GLI2, GLI3, GLI4, GLIS2, GLIS3, GPBP1, GPX3, GRHL1, GRHL2, GRHL3, GSK3B, GTF2A1, GTF2F2, GTF2H1, GTF2I, GTF2IRD1, HCFC1, HDAC5, HDAC7, HDAC9, HES1, HES2, HES4, HEY1, HEY2, HEYL, HIC1, HIF3A, HIVEP1, HIVEP2, HIVEP3, HLF, HMGA1, HMGA2, HMGB1, HMGB2, HMGN3, HNF1B, HNRNPD, HNRNPK, HOXA1, HOXB1, HTT, ID1, ID2, ID3, IKBKB, IL16, IL1B, IL33, IL6, IRF1, IRF5, IRF6, IRF7, IRX2, IRX3, IRX5, IVNS1ABP, IWS1, JAZF1, JMY, JUN, JUNB, JUND, JUP, KAT2B, KAT5, KAT6B, KAT8, KCTD1, KDM1A, KDM3A, KDM4A, KDM5B, KIRREL1, KLF10, KLF11, KLF12, KLF13, KLF14, KLF16, KLF3, KLF4, KLF5, KLF6, KLF7, KLF9, LBX2, LCOR, LDB1, LHX1, LITAF, LMO3, LMO4, LMX1B, LZTR1, LZTS1, MAF, MAFB, MAFF, MAFG, MAFK, MALT1, MAMSTR, MAP3K13, MAP3K7, MAPK1, MAPK10, MAPK11, MAPK8, MAVS, MAZ, MDFIC, MECOM, MED13, MED27, MEF2A, MEF2C, MEF2D, MET, METTL21A, MID1, MITF, MLX, MNT, MRPL36, MRTFA, MSRB2, MSX2, MTDH, MTPN, MXI1, MYB, MYBL2, MYC, MYCN, MYNN, NAB1, NACC2, NCOR1, NFAM1, NFATC3, NFATC4, NFE2L1, NFE2L3, NFIA, NFIB, NFIC, NFIL3, NFIX, NFKB1, NFKB2, NFKBIA, NFKBID, NFKBIE, NFKBIZ, NFX1, NFYA, NFYC, NGF, NKX1-2, NKX6-2, NKX6-3, NLK, NOCT, NOD1, NOD2, NOTCH1, NPAS2, NPM1, NR1D1, NR1H2, NR2F2, NR2F6, NR3C1, NR4A2, NR4A3, NR6A1, NTRK1, ONECUT3, ORAI1, OSR1, OTULIN, OTX2, PATZ1, PAX8, PAX9, PBX1, PBX3, PBX4, PCGF2, PDGFC, PDLIM1, PER1, PER2, PFDN1, PFDN4, PHC2, PHF20, PIAS4, PIM1, PITX1, PKD1, PKNOX1, PLAGL2, PLPP3, PMF1, POLR1G, POLR2B, POU3F2, POU4F2, POU5F1B, PPARA, PPARD, PPARGC1A, PPARGC1B, PPP1R13L, PRCC, PRDM1, PRKCA, PRKCD, PRKCH, PRKCI, PRKD2, PRMT2, PRNP, PTCH1, PTHLH, PTTG1, PURA, RAD23B, RAF1, RARA, RARG, RB1CC1, RBBP8, RBFOX2, RBPJ, RCOR1, REL, RELA, RELB, RERE, RFX8, RGCC, RIPK1, RIPK2, RIPK4, RNF10, RPS6KA4, RPS6KA5, RREB1, RXRA, S100A9, SALL4, SCAP, SCARF1, SDCBP, SF1, SGK1, SHOX2, SIAH1, SIGIRR, SIK1, SIM1, SIN3A, SIRT1, SIX1, SIX2, SIX5, SKI, SKOR1, SMAD2, SMAD3, SMAD6, SMAD7, SNAI1, SNAI2, SNAI3, SNAPC1, SNAPC2, SOX12, SOX15, SOX2, SOX21, SOX30, SOX4, SOX9, SP1, SP100, SP140, SP2, SP3, SP8, SPDEF, SPEN, SRCAP, SREBF1, SREBF2, SRF, SRI, STAT3, STAT4, STAT5A, STK4, STRN3, SUB1, SUPT3H, SUPT6H, TACC1, TAF1B, TAF1C, TAF4B, TAF6L, TAX1BP1, TBK1, TBPL2, TBX19, TBX2, TCEA2, TCERG1, TCF25, TCF3, TCF4, TCF7L2, TEAD1, TEAD2, TEAD3, TEAD4, TEF, TFAM, TFAP2A, TFAP2C, TFAP4, TFB1M, TFCP2L1, TFE3, TFEB, TGFB1, TGFBR3, TGIF1, TGIF2, THBS1, THRB, TICAM1, TLE1, TLE4, TLR9, TLX3, TNFAIP3, TNFRSF10A, TNFSF11, TNFSF18, TNIP2, TP63, TRAF1, TRAF2, TRAF3, TRERF1, TRIB1, TRIB2, TRIM22, TRIM25, TRIM27, TRIM32, TRIM34, TRIM38, TRIM62, TRIM8, TRPS1, TRRAP, TSC22D1, TSC22D2, TSC22D3, TSHZ3, TTC8, TWIST2, TXN, UBC, UBE2V1, UBP1, UBTF, URI1, VAV1, VDR, VEGFA, VEZF1, WDR11, WNT2, WNT5A, WWTR1, XBP1, XPC, XRCC6, YAF2, YAP1, YBX1, YEATS4, YWHAZ, YY1, ZBTB1, ZBTB38, ZC3H12A, ZEB2, ZFHX3, ZFP36L1, ZFP36L2, ZFPM1, ZFPM2, ZHX1, ZHX2, ZIC2, ZKSCAN1, ZKSCAN5, ZMYND8, ZNF146, ZNF205, ZNF217, ZNF219, ZNF225, ZNF267, ZNF274, ZNF281, ZNF292, ZNF302, ZNF311, ZNF367, ZNF398, ZNF438, ZNF496, ZNF518B, ZNF622, ZNF623, ZNF628, ZNF668, ZNF750, ZNF770, ZNF782, ZNF814, ZSCAN22, ZXDC

Column: 12864_2016_3077_MOESM2_ESM.xlsx-Sheet_S5-Unnamed_132
Genes (619): ABRA, ABT1, ADNP, ADNP2, AEBP1, AFF1, AFF4, AGTR2, AHR, AIM2, AKNA, ALX1, ALX4, ANKRD1, ANXA3, APBB1, APBB2, AR, ARHGEF2, ARID3A, ARID5A, ARID5B, ARNT2, ARRB1, ASH1L, ATF1, ATF3, ATF4, ATF7IP, ATG7, ATOH8, BACH1, BACH2, BATF3, BAZ2A, BBS10, BCL10, BCL3, BCL6, BCLAF1, BCOR, BEX1, BHLHE40, BHLHE41, BMAL1, BMAL2, BMPR1A, BNC2, BRD3, BRF1, BTAF1, CAMK1G, CAMK2A, CAVIN1, CBX5, CCNA1, CCND1, CCND2, CCND3, CD36, CDCA4, CDK5, CDK9, CDKN2A, CDX1, CDYL, CEBPB, CEBPD, CERS6, CFLAR, CHD4, CITED2, CLOCK, CLU, CMKLR1, CNOT7, CREB1, CREB3, CREB3L1, CREB3L2, CREB3L4, CREB5, CREBBP, CREBRF, CREM, CRTC3, CRY1, CRY2, CSF3, CSRNP1, CTCF, CTDP1, CTNNB1, CTNNBIP1, CTNND1, CUX1, DAB2IP, DBP, DBX1, DDR2, DDX3X, DLX1, DLX2, DMRT1, DMRT2, DMRTA1, DMRTB1, DOT1L, DPF1, DYNC2I1, DYRK2, E2F1, E2F2, E2F3, E2F7, EBF2, EBF3, EDA2R, EEF1A1, EGLN1, EGR1, EHF, ELF1, ELF2, ELF4, ELK3, ELK4, EN2, ENO1, ENPP2, EPAS1, ERCC4, ETS1, ETS2, ETV1, ETV2, ETV3, ETV4, ETV6, FBXW7, FER, FLNA, FOS, FOSB, FOSL2, FOXC1, FOXD1, FOXD2, FOXF1, FOXG1, FOXJ2, FOXK1, FOXK2, FOXL1, FOXN2, FOXO3, FOXP1, FOXP2, FOXP4, FOXS1, FZD2, FZD4, GABPB1, GABPB2, GLI1, GLI2, GLI3, GLI4, GLIS3, GPBP1, GPBP1L1, GREM1, GSC, GSK3B, GTF2A1, GTF2B, GTF2H1, GTF2IRD1, GTF3C1, HCFC1, HCLS1, HDAC2, HDAC5, HDAC7, HDAC9, HES1, HES4, HES6, HEY1, HEYL, HIC1, HIF1A, HIF3A, HIPK2, HIVEP1, HIVEP2, HIVEP3, HLF, HLX, HMG20A, HMGA2, HMGB1, HMGB2, HMOX1, HNRNPK, HOXA1, HOXA2, HOXA3, HOXA4, HOXA9, HOXB1, HOXB2, HOXB4, HOXC10, HOXC11, HOXC13, HOXC4, HOXC9, HOXD8, HRAS, HTT, ID1, ID2, ID3, IL1B, IL6, IRAG1, IRAK3, IRF1, IRF2, IRF7, IRX3, IRX5, IVNS1ABP, JAZF1, JUN, JUNB, JUND, JUP, KAT2B, KAT5, KAT6A, KCTD15, KDM3A, KDM5B, KIRREL1, KLF10, KLF11, KLF12, KLF13, KLF14, KLF15, KLF16, KLF2, KLF3, KLF4, KLF6, KLF7, KLF9, KRAS, LCOR, LDB1, LDB2, LIF, LMO4, LZTR1, LZTS1, MACROH2A1, MAF, MAFB, MAFF, MAFK, MALT1, MAMSTR, MAPK11, MAPK3, MAPK7, MAX, MAZ, MDFI, MDFIC, MED14, MEF2C, MEF2D, MEIS1, MEIS2, MEOX2, MESP2, MET, MGA, MID1, MKX, MLX, MMP14, MNT, MORF4L2, MRPL36, MRTFA, MRTFB, MSC, MSRB2, MSX2, MTF2, MXI1, MYC, MYCN, MYNN, MYOCD, MYOD1, MYT1L, MZF1, NAB1, NAB2, NCOA1, NCOA6, NCOR1, NFATC2, NFATC3, NFATC4, NFE2L1, NFE2L2, NFE2L3, NFIA, NFIB, NFIC, NFIL3, NFIX, NFKB1, NFKB2, NFKBIA, NFKBID, NFKBIZ, NFX1, NFYA, NFYC, NKX2-6, NKX6-2, NLK, NOCT, NOD1, NOTCH1, NOTCH2, NPAS1, NPAS2, NPM1, NR1D1, NR2C1, NR2C2, NR2F1, NR2F2, NR2F6, NR3C1, NR4A2, NR4A3, NR6A1, NTRK1, ORAI1, ORC6, OSR1, PARP1, PATZ1, PAX6, PBX2, PBX3, PCGF2, PDGFC, PEG3, PELI1, PELP1, PER1, PER2, PFDN4, PHC2, PHF20, PHOX2A, PIAS1, PIAS4, PIM1, PITX1, PKD1, PKHD1, PKNOX1, PKNOX2, PLPP3, POU3F1, POU3F2, POU5F1B, PPARD, PPARGC1B, PPP1R13L, PRCC, PRDM1, PRDM2, PRDM5, PRKAA1, PRKCA, PRKCD, PRKCE, PRKCH, PRKD1, PRKD2, PRNP, PRRX1, PTCH1, PTHLH, PTTG1, PTTG1IP, RAD23B, RARA, RARG, RASSF1, RBBP8, RBFOX2, RBPJ, RCOR1, REL, RELB, RELT, RERE, REST, RFX8, RGCC, RIPK1, RIPK2, RORA, RPS27A, RREB1, RUNX2, RUNX3, RXRA, SALL1, SATB2, SDCBP, SFRP5, SGK1, SHOX2, SIK1, SIM1, SIN3A, SIRT1, SIX1, SIX2, SIX3, SIX5, SKOR1, SMAD1, SMAD2, SMAD3, SMAD6, SMAD7, SMARCB1, SNAI1, SNAI2, SNAPC2, SOX11, SOX12, SOX17, SOX2, SOX4, SOX8, SOX9, SP100, SP3, SP4, SP7, SPEN, SPOPL, SREBF1, SREBF2, SRF, SRI, STAT1, STAT3, STAT4, STAT5B, STAT6, STK4, STON1, SUB1, SUFU, SUPT3H, SUPT4H1, TAB2, TACC1, TAF10, TAF12, TAF1B, TAF1C, TAF6L, TAX1BP1, TBK1, TBL1X, TBPL2, TBX15, TBX2, TBX3, TCF25, TCF4, TCF7L2, TEAD1, TEAD2, TEAD3, TEF, TFAM, TFAP4, TFB1M, TFCP2, TFCP2L1, TFEB, TGFB1, TGFBR3, TGIF1, TGIF2, THBS1, THRB, TICAM1, TLE1, TLE4, TLR4, TLR9, TNFAIP3, TNFSF11, TNFSF18, TNFSF4, TP63, TRAF1, TRAF3, TRERF1, TRIB1, TRIB2, TRIM25, TRIM32, TRIM38, TRIM62, TRIM8, TRPS1, TRRAP, TSC22D2, TSC22D3, TSHZ3, TULP4, TUT4, TWIST1, TWIST2, TXN, UBB, UBC, UBE2V1, UBP1, UBR5, UBTF, USF2, VDR, VEGFA, VEZF1, WNT10B, WNT2, WNT5A, WWTR1, XPC, XRCC5, YAF2, YAP1, YBX1, YEATS4, YWHAZ, YY1, ZBTB1, ZBTB16, ZBTB17, ZBTB20, ZBTB35, ZBTB38, ZBTB4, ZC3H12A, ZEB1, ZEB2, ZFAT, ZFHX3, ZFHX4, ZFP36L1, ZFP36L2, ZFPM1, ZFPM2, ZGPAT, ZHX1, ZHX2, ZKSCAN3, ZKSCAN5, ZMYM2, ZMYND8, ZNF202, ZNF217, ZNF219, ZNF225, ZNF24, ZNF274, ZNF281, ZNF292, ZNF302, ZNF354C, ZNF367, ZNF384, ZNF398, ZNF423, ZNF436, ZNF438, ZNF496, ZNF518B, ZNF521, ZNF622, ZNF628, ZNF668, ZNF696, ZNF7, ZNF750, ZNF75D, ZNF782, ZSCAN22

Column: 12864_2016_3077_MOESM2_ESM.xlsx-Sheet_S5-Unnamed_133
Genes (447): ABT1, ADNP, AFF4, AHR, AHRR, ALK, ALX1, ANXA3, APEX1, ARHGEF2, ARID3A, ARID5B, ARRB1, ARX, ASCL1, ASH1L, ATF6, ATF7IP, BCL11B, BCL6, BCLAF1, BCOR, BDP1, BHLHE22, BNC1, BNC2, BRF2, BTAF1, CARD11, CARD8, CASK, CCDC59, CCNA1, CCND1, CCND2, CCND3, CD36, CDCA4, CDCA7L, CDX1, CEBPB, CEBPD, CEP162, CFLAR, CHD4, CITED2, CNOT7, CREB3L1, CREBBP, CREBL2, CREBRF, CREM, CSRNP3, CTDP1, CTH, CUX1, CUX2, DAP, DBP, DCSTAMP, DDX3X, DHX9, DLX1, DLX2, DMTF1, DUSP26, E2F3, E2F5, EBF2, EBF3, EEF1A1, EGR3, ELF2, ELK3, ELK4, EN2, ENO1, ENPP2, EP300, EPHA5, ERCC4, ESR2, ESRRB, ETS1, ETS2, ETV1, EVX2, EZH2, FERD3L, FIZ1, FOS, FOSB, FOXD3, FOXJ2, FOXJ3, FOXK2, FOXN2, FOXN3, FOXO1, FOXO3, FOXO4, FOXO6, FOXP1, FOXP2, FZD1, FZD2, FZD4, GABPB1, GATA2, GATAD1, GBX2, GLI1, GLI4, GLIS2, GRHL3, GSK3B, GTF2A1, GTF2H1, GTF2IRD1, HAND2, HCFC1, HDAC7, HDAC9, HES1, HES4, HEY1, HEY2, HIC1, HIF3A, HIVEP1, HIVEP2, HLF, HMGA2, HMGB2, HMOX1, HNF4G, HNRNPD, HNRNPK, HOXA5, HOXB13, HOXB7, HOXC11, HOXC13, HOXC4, HOXC9, HOXD11, HOXD8, HRAS, HSF1, HTATSF1, HTT, ID1, ID2, ID3, IKBKB, IKZF3, IL33, IL6, ISL1, ISL2, IVNS1ABP, JAK2, JAZF1, JUN, JUNB, JUND, JUP, KAT5, KAT6A, KAT8, KDM3A, KDM5A, KIT, KLF10, KLF11, KLF12, KLF13, KLF14, KLF15, KLF2, KLF3, KLF5, KLF9, KRAS, LCOR, LDB2, LEF1, LMO3, LMO4, LMX1A, LRP6, LZTR1, LZTS1, MAD2L2, MAFB, MAFK, MALT1, MAMSTR, MAP3K10, MAP3K7, MAPK10, MAPK11, MAPK3, MAZ, MDFI, MDFIC, MECOM, MED13, MEF2D, MEIS1, MEIS2, MEIS3, MEOX1, MET, MKKS, MLX, MNT, MRPL36, MSX1, MSX2, MTA2, MTF2, MYC, MYCN, MYNN, MZF1, NAB1, NCOA1, NCOA6, NEUROD1, NEUROG1, NFATC1, NFATC4, NFE2L3, NFIA, NFIB, NFKB1, NFKB2, NFKBIA, NFYA, NKX2-2, NKX2-4, NKX6-3, NLRC4, NOCT, NPM1, NR0B1, NR1D1, NR2F1, NR3C1, NR4A1, NR4A2, NR4A3, NR5A2, NR6A1, OCA2, ORAI1, OSR1, OTX2, PAX5, PAX7, PBX1, PCGF2, PCNA, PDGFC, PELI1, PER1, PER2, PHF20, PIM1, PITX2, PKHD1, PLAG1, PMF1, POLR2H, POU1F1, POU2F1, POU3F1, POU3F2, POU3F3, POU4F2, PPARGC1B, PRCC, PRDM1, PRDM14, PRDM2, PRKCB, PRKD1, PRNP, PRRX1, PRRX2, PSMA6, PTCH1, PTF1A, PURA, RARA, RARG, RB1CC1, RBBP8, RCOR1, RELB, RERE, RFXAP, RGCC, RIPK1, RIPK2, RNF19A, RORA, RREB1, RUNX1T1, SALL4, SCAND3, SCML1, SDCBP, SF1, SGK1, SHOX2, SIAH1, SIM1, SIN3A, SIRT2, SIX3, SIX5, SKI, SKOR1, SMAD2, SMAD3, SMAD4, SMAD6, SMAD7, SMAD9, SNAI2, SNAPC2, SOX11, SOX12, SOX2, SOX21, SOX4, SOX5, SP3, SP4, SPHK1, SPOP, SRCAP, SREBF2, STK4, STRN3, SUB1, SUPT3H, TAB2, TACC1, TAF10, TAF4, TAF4B, TAF9, TBPL2, TBX5, TCF20, TCF25, TCF3, TCF4, TCF7L1, TEAD1, TEAD2, TEF, TFAP2A, TFAP2B, TFAP4, TFB1M, TFEC, TGFB1, TGFBR3, TGIF1, TMEM229A, TNFSF18, TP63, TRAF3, TRERF1, TRIB1, TRIB2, TRIM14, TRIM25, TRIM27, TRIM32, TRIM62, TRPS1, TSC22D1, TSC22D2, TSC22D4, TSHZ3, TULP4, TUT4, TWIST1, UBC, UBE2I, UBE2V1, UBR5, UBTF, UBXN7, UFL1, WWTR1, XRCC5, YAF2, YAP1, YBX1, YEATS4, YWHAZ, YY1, ZBTB1, ZBTB16, ZBTB17, ZBTB38, ZBTB4, ZC3H12A, ZEB2, ZFAT, ZFHX4, ZFP36L1, ZFPM1, ZFPM2, ZHX1, ZHX2, ZIC2, ZIC5, ZKSCAN2, ZKSCAN5, ZMYM2, ZMYND8, ZNF140, ZNF148, ZNF217, ZNF225, ZNF24, ZNF263, ZNF274, ZNF280C, ZNF292, ZNF302, ZNF367, ZNF423, ZNF436, ZNF639, ZNF668, ZNF696, ZNF81, ZRANB2, ZXDC

Column: 12864_2016_3077_MOESM2_ESM.xlsx-Sheet_S5-Unnamed_134
Genes (485): AATF, ABT1, ADNP, ADNP2, AEBP1, AFF4, AHRR, ALK, ALX1, ALX3, APEX1, ARID3A, ARID4A, ARID5A, ARID5B, ARRB1, ARX, ATF1, ATF3, ATF7IP, ATOH1, BACH2, BARHL1, BARX2, BATF3, BAZ2A, BBX, BCL3, BCL6, BCOR, BHLHE22, BHLHE40, BHLHE41, BMP7, BRD3, BTG2, BTRC, CAMK1D, CAMK1G, CARD11, CASZ1, CCDC59, CCND1, CCND2, CDCA4, CDCA7L, CDH1, CDK5, CDK9, CDKN2A, CDYL, CEBPA, CEBPB, CEBPG, CERS6, CHD4, CMIP, CMKLR1, CNOT8, CREB1, CREB3L4, CREB5, CREBBP, CREBRF, CREM, CRTC1, CSRNP3, CTBP1, CTCF, CTDP1, CTNNB1, CUX1, CUX2, DAB2IP, DACH1, DBP, DDX3X, DEAF1, DGKQ, DLX2, DLX3, DLX4, DLX5, DMRTA2, DMRTB1, DPF1, DRGX, DYRK2, E2F1, E2F3, E2F5, EBF3, EEF1A1, EGR1, EGR3, ELF2, ELK4, ELOB, EMX1, EMX2, EN1, EN2, ENO1, ENPP2, EP300, EPAS1, ERCC2, ESRRA, ESRRB, ETS2, ETV1, ETV2, ETV5, ETV6, EVX2, EZH2, FEV, FLNA, FOS, FOSB, FOSL2, FOXC1, FOXD3, FOXK1, FOXK2, FOXL2, FOXN4, FOXO1, FOXO3, FOXP1, FZD1, GABPA, GABPB1, GAS6, GATA2, GATA3, GATA4, GATA6, GATAD2A, GBX1, GBX2, GFI1, GLI1, GLIS2, GRHL2, GSC, GTF2A1, GTF2H5, GTF2IRD1, HAND1, HAND2, HBP1, HCFC1, HDAC9, HES1, HES3, HES4, HES6, HEY1, HHEX, HIC1, HIVEP1, HIVEP2, HMG20A, HMGA1, HMGB1, HMGB2, HMX1, HNF1B, HNRNPD, HNRNPK, HOXC13, HOXD1, HOXD10, HOXD3, HR, HSF4, HTT, ID1, ID2, ID3, IKBKB, IRAK2, IRF1, IRF7, IRF9, IRX3, IRX4, IRX5, ISL1, ISL2, IVNS1ABP, IWS1, JAZF1, JUN, JUNB, JUND, KAT2B, KAT5, KAT6B, KAT8, KCTD1, KCTD15, KDM3A, KDM5B, KLF10, KLF12, KLF13, KLF14, KLF16, KLF4, KLF6, KLF7, KLF9, LBX1, LCOR, LDB1, LEF1, LHX1, LHX2, LHX4, LITAF, LMO3, LMO4, LMX1B, LRP8, LZTR1, MAD2L2, MAF, MAFA, MAFB, MAFG, MAFK, MAMSTR, MAPK11, MAX, MAZ, MDFI, MECOM, MED13, MED24, MEF2D, MEIS1, MEIS2, MEIS3, MLF1, MLLT10, MMP14, MNT, MNX1, MORF4L2, MRPL36, MSX1, MSX2, MTA1, MTDH, MXI1, MYB, MYBL2, MYC, MYCN, MYT1, MYT1L, MZF1, NAB2, NCOA6, NEUROG2, NFATC4, NFE2L1, NFE2L3, NFIA, NFIB, NFIC, NFKBIZ, NFYA, NKX2-3, NKX3-2, NKX6-2, NLK, NPAS4, NR1D2, NR1H2, NR2C1, NR2F1, NR2F2, NR2F6, NR3C1, NR3C2, NR4A1, NR4A2, NR4A3, NR5A2, NR6A1, NRF1, OCA2, ONECUT2, ORAI3, OSR1, OTP, OTX1, PARP10, PASD1, PAX2, PAX3, PCBD1, PEG3, PHF20, PHOX2A, PHOX2B, PIM1, PITX1, PKD1, PKHD1, PKNOX1, POGZ, POLR1G, POLR2E, POU3F1, POU3F2, POU3F3, POU4F1, POU6F1, PPARGC1A, PRCC, PRDM5, PRKCA, PRKCD, PRKCZ, PRKD2, PRNP, PSMA6, PSMA7, PTCH1, PUF60, RARA, RARG, RAX, RBFOX2, RBL1, RCOR1, RCOR2, REL, RELB, RELT, RFX1, RFX3, RIPK1, RIPK2, RNF4, RORA, RREB1, RUNX3, RXRA, SATB2, SCRT1, SCRT2, SEBOX, SHH, SIAH1, SIGIRR, SIK1, SIM1, SIN3A, SIVA1, SIX3, SIX5, SKI, SKOR1, SLC2A4RG, SMAD3, SMAD6, SMAD7, SMAD9, SNAI2, SOX11, SOX12, SOX2, SOX21, SOX4, SOX9, SP1, SP3, SP5, SP8, SRCAP, SREBF1, SREBF2, SRF, SUPT3H, TACC1, TACC3, TAF12, TAF4, TAF6L, TBL1X, TBR1, TBX2, TBX3, TCF20, TCF25, TCF3, TCF4, TEAD1, TEAD3, TEF, TFAP2B, TFAP2D, TFAP4, TFB1M, TFCP2L1, TFEB, TGIF1, THRB, TLE1, TLE4, TLX3, TMEM229A, TNFSF18, TRAF3, TRERF1, TRIB1, TRIB2, TRIM25, TRIM28, TRIM62, TRIM8, TSC22D2, TSC22D4, TSHZ1, TSHZ2, TSHZ3, TTC8, TWIST1, UBC, UBE2I, UBE2V1, UBR5, UBTF, UNCX, USF2, VEGFA, VEZF1, VSX2, WNT5A, XRCC6, YBX1, YWHAZ, YY1, ZBTB20, ZBTB35, ZC3H12A, ZEB1, ZEB2, ZFHX3, ZFHX4, ZFP36L2, ZFPM1, ZGPAT, ZHX1, ZHX2, ZIC2, ZIC5, ZMYM2, ZMYND8, ZNF217, ZNF274, ZNF292, ZNF302, ZNF367, ZNF398, ZNF423, ZNF436, ZNF438, ZNF445, ZNF467, ZNF496, ZNF518B, ZNF521, ZNF630, ZNF668, ZNF696, ZNF808, ZNF83, ZNF92, ZSCAN2

Column: 12864_2016_3077_MOESM2_ESM.xlsx-Sheet_S5-Unnamed_135
Genes (707): AATF, ABT1, ADAM8, ADNP, ADNP2, AEBP1, AFF1, AHRR, AKNA, AKT1, ALX4, ANKRD42, APBB2, APEX1, ARHGEF2, ARID3A, ARID5A, ARID5B, ARRB1, ARRB2, ASPSCR1, ATF1, ATF3, ATF4, ATOH8, BACH1, BACH2, BARHL1, BATF3, BAZ1B, BAZ2A, BBX, BCL10, BCL11B, BCL2L1, BCL3, BCL6, BCLAF1, BCOR, BHLHE40, BHLHE41, BMPR1A, BNC1, BNC2, BPTF, BRD3, BRD7, BRF2, BTAF1, CAMK2A, CASZ1, CAVIN1, CBL, CBX5, CC2D1B, CCND1, CCND3, CD19, CD40, CDCA4, CDCA7L, CDK5, CDK9, CDKN2A, CDX1, CDYL, CEBPB, CEBPD, CEBPG, CERS2, CFLAR, CHD4, CITED2, CLOCK, CLU, CMIP, CNOT7, CNOT8, CREB3, CREB3L1, CREB3L2, CREB5, CREBBP, CREBRF, CREM, CRTC1, CRTC2, CRY1, CSRNP1, CTBP1, CTDP1, CTNNB1, CTNNBIP1, CUX1, CYLD, DAB2IP, DACT1, DAP, DBP, DBX1, DDX3X, DEAF1, DEDD2, DGKQ, DHX9, DIDO1, DLX2, DLX4, DMRTA1, DMRTA2, DPF1, DYRK2, E2F3, E2F5, EBF1, EBF2, EBF3, EBF4, EEF1A1, EEF1AKMT3, EGLN1, EGR1, EGR3, ELF1, ELF2, ELF3, ELF4, ELK3, ELK4, ELOA, ELOB, EN2, ENC1, ENO1, EOMES, EP300, EPAS1, ERC1, ERCC2, ESRRA, ESRRB, ETS1, ETS2, ETV1, ETV2, ETV3L, ETV5, ETV6, EZH2, FLNA, FOS, FOSB, FOSL2, FOXA2, FOXB2, FOXC1, FOXD1, FOXD2, FOXD3, FOXE1, FOXF1, FOXJ1, FOXJ2, FOXJ3, FOXK1, FOXK2, FOXL1, FOXN2, FOXN3, FOXO1, FOXO3, FOXO4, FOXO6, FOXP1, FOXP4, FOXS1, FZD2, FZD4, GABPB1, GAS6, GATA2, GATA3, GATA4, GATA6, GATAD2A, GFI1B, GLI1, GLI2, GLI3, GLI4, GLIS2, GLIS3, GPBP1, GPX3, GREM1, GSK3B, GTF2A1, GTF2E2, GTF2H1, GTF2H5, GTF2IRD1, GTF3A, GTF3C1, HAND2, HCFC1, HDAC11, HDAC5, HDAC7, HES1, HES2, HES3, HES4, HES6, HEY1, HEY2, HEYL, HHEX, HIC1, HIF3A, HIPK1, HIPK2, HIVEP1, HIVEP2, HIVEP3, HLX, HMG20A, HMGA1, HMGA2, HMGB1, HMOX1, HMX2, HNRNPD, HNRNPK, HOXA1, HOXA3, HOXB1, HOXB4, HOXB5, HOXB7, HOXC9, HOXD1, HR, HRAS, HSF1, HTT, ICAM1, ID1, ID2, ID3, IKBKB, IL1B, IL6, IRAG1, IRAK2, IRF1, IRF2, IRF7, IRF9, IRX3, IRX5, ISL2, IWS1, JAZF1, JMY, JUN, JUNB, JUND, KAT2B, KAT5, KAT6A, KAT6B, KAT8, KCTD15, KDM1A, KDM4A, KDM5B, KIRREL1, KLF10, KLF11, KLF12, KLF13, KLF14, KLF15, KLF16, KLF2, KLF4, KLF6, KLF7, KLF9, LBX1, LBX2, LCOR, LDB1, LEF1, LHX1, LHX2, LHX4, LHX6, LIF, LITAF, LMO4, LMX1B, LRP8, LZTS1, MACROH2A1, MAD2L2, MAF, MAFF, MAFG, MAFK, MALT1, MAMSTR, MAP3K13, MAPK11, MAPK3, MAPK7, MAPK8, MAPK9, MAZ, MECP2, MED13, MED24, MEF2C, MEF2D, MEIS1, MEIS2, METTL21A, MLX, MLXIPL, MMP14, MNT, MORF4L1, MORF4L2, MRPL36, MRTFA, MRTFB, MSC, MSL3, MSRB2, MSX1, MTA1, MTA2, MTPN, MXI1, MYB, MYC, MYNN, NAA15, NAB1, NAB2, NACC2, NCOA6, NCOR1, NEUROD1, NEUROG2, NF1, NFAT5, NFATC1, NFATC2, NFATC3, NFATC4, NFE2L1, NFE2L3, NFIA, NFIB, NFIC, NFIL3, NFIX, NFKB1, NFKB2, NFKBIA, NFKBIB, NFKBID, NFX1, NGF, NKX2-2, NKX6-2, NKX6-3, NOCT, NOD2, NOTCH1, NPAS1, NPAS2, NR1D1, NR1H2, NR2C1, NR2F1, NR2F2, NR2F6, NR3C1, NR3C2, NR4A2, NR4A3, NR5A2, NR6A1, NRF1, NTHL1, OCA2, OLIG3, ONECUT2, ORAI1, ORC6, OSR1, OTULIN, OVOL1, PARD6A, PARP1, PATZ1, PAX5, PAX6, PAX8, PBX3, PCBD1, PDGFC, PDLIM1, PDX1, PER1, PER2, PFDN1, PHC2, PHF20, PHOX2A, PHTF1, PHTF2, PIAS1, PIAS4, PIM1, PITX2, PKNOX1, PKNOX2, PLA2G1B, PLAG1, PLPP3, PMF1, POGZ, POLR1G, POLR2E, POU3F1, POU3F2, POU6F1, PPARA, PPARD, PPARGC1B, PPP1R13L, PRCC, PRDM1, PRDM16, PRDM5, PRKAA1, PRKCD, PRKCE, PRKCI, PRKD2, PRMT2, PRRX1, PRRX2, PSMA6, PSMA7, PTCH1, PTEN, PTHLH, PTTG1, PTTG1IP, PUF60, PURA, RARA, RASSF1, RAX, RB1CC1, RBCK1, RBFOX2, RBPJ, RCAN1, RCOR1, RCOR2, REL, RELA, RELB, RELT, RERE, REST, RFX1, RFX3, RFX8, RGCC, RIPK1, RIPK4, RNF10, RNF19A, RNF31, RNF4, RPS27A, RPS6KA1, RPS6KA4, RPTOR, RREB1, RXRA, SATB2, SCAND1, SCARF1, SCMH1, SEBOX, SF1, SHH, SIAH1, SIK1, SIM1, SIM2, SIN3A, SIX2, SIX4, SIX5, SKI, SKOR1, SLC2A4RG, SMAD1, SMAD3, SMAD4, SMAD6, SMAD7, SMAD9, SMARCA5, SNAI1, SNAI2, SNAI3, SNAPC1, SNAPC2, SOX12, SOX13, SOX14, SOX15, SOX21, SOX4, SOX6, SOX8, SOX9, SP1, SP100, SP3, SP7, SPEN, SPHK1, SRA1, SRCAP, SREBF1, SREBF2, SRF, STAT5B, STAT6, STK4, SUB1, SUMO1, SUPT3H, SUPT4H1, TAB2, TACC1, TACC3, TADA2A, TADA2B, TAF12, TAF4, TAF5L, TARDBP, TBPL1, TBX18, TBX2, TBX20, TBX3, TBX4, TCEA2, TCF20, TCF21, TCF25, TCF3, TCF4, TCF7L1, TCF7L2, TCFL5, TEAD1, TEAD2, TEAD3, TEAD4, TEF, TFAP4, TFB1M, TFCP2L1, TFE3, TFEB, TGFB1, TGIF1, TGIF2, THBS1, TICAM1, TLE1, TLE4, TNFAIP3, TNFRSF10A, TONSL, TP53, TRADD, TRAF1, TRAF2, TRAF3, TRAF5, TRAF6, TRERF1, TRIB1, TRIB2, TRIM13, TRIM22, TRIM25, TRIM27, TRIM28, TRIM34, TRIM52, TRIM62, TRIM8, TRPS1, TSC22D2, TSC22D3, TSC22D4, TSHZ1, TSHZ3, TTC8, TULP4, TWIST1, TWIST2, UBC, UBE2I, UBE2V1, UBR5, UBTF, URI1, USF2, USP7, VAX2, VEGFA, VEZF1, VSX2, WNT1, WNT5A, WWTR1, XPO1, XRCC5, YAF2, YAP1, YBX1, YEATS4, YWHAZ, YY1, ZBTB1, ZBTB17, ZBTB20, ZBTB35, ZBTB38, ZBTB48, ZC3H12A, ZEB1, ZEB2, ZFHX3, ZFP28, ZFP36L1, ZFP36L2, ZFPM1, ZHX1, ZHX2, ZHX3, ZIC1, ZIC2, ZMYM2, ZMYND8, ZNF146, ZNF205, ZNF217, ZNF225, ZNF23, ZNF239, ZNF263, ZNF267, ZNF274, ZNF280B, ZNF292, ZNF302, ZNF367, ZNF384, ZNF394, ZNF398, ZNF41, ZNF423, ZNF438, ZNF446, ZNF467, ZNF496, ZNF518B, ZNF521, ZNF576, ZNF623, ZNF668, ZNF750, ZNF770, ZNF789, ZNF808, ZNF83, ZNF836, ZSCAN20, ZSCAN22, ZXDC
